Paper: PMC9018074
Gene lists read by software from the paper's tables and supplementary files (Rummagene). Names were converted to human gene symbols, whatever the organism studied; row order is not kept.

Column: elife-72626-supp6.txt--gene1; elife-72626-supp6.txt--gene2
Caption: the 32,258 mutants can be found in the Appendix 1, Section 6.1 and in **Supplementary file 6**  A TSV file with all the phenotype scores, including Apoptosis and Proliferation, of all 32,258 LNCaP cell line-specific mutations and the wild type LNCaP model.In the mutation list “_oe” stands for an overexpressed gene and “_ko” for a knocked out gene
Genes (66): E2F1, ZHX2, EGF, ATR, AR, MYC, BRCA2, MED12, HIF1A, YWHAZ, CDH2, NCOR1, BAD, EP300, IDH1, PDK1, JUN, MXI1, RB1, ERG, SHH, NCOA3, TWIST1, SLC2A1, ATM, TERT, RUNX2, FRS2, BAX, FOXA1, DAXX, NCOR2, ROS1, VEGFA, AXIN1, GLI1, FADD, TCEAL1, SMO, ETV1, PTCH1, GADD45A, BRCA1, VHL, EGFR, ETS1, AKT1, COX4I2, ZBTB17, PTEN, APAF1, EZH2, LDHA, HNF4A, BCL2, PRRT2, FGFR3, SPOP, BIRC5, EFNA5, BMP2, NF1, MAPK8, FOS, MDM2, MRPL28

Column: elife-72626.nxml--Designation
Caption: AKT1AKT2AKT3ARCASP8CFLAREGFRMAPK1MAPK3SLC2A1HIF1AHSP90AA1HSP90AB1HSP90B1HSPA1AHSPA1BHSPB1MAP2K1MAP2K2MYCMAXCDKN2APIK3CAPIK3CBPIK3CGPIK3CDPIK3R1PIK3R2PIK3R3PIK3R4PIK3R5PIK3R6PIK3C2APIK3C2BPIK3C2GPIK3C3NOX1NOX3NOX4NOX2SPOPTERTLNCaP clone FGC, prostate carcinoma (normal, Adult)RPMI 1640 Medium, GlutaMAX Supplement17-DMAG, an Hsp90 inhibitorNMS-E973, an Hsp90 inhibitorPictilisib, an inhibitor of PI3Kα/δPI-103, a multi-targeted PI3K inhibitor for p110α/β/δ/γResazurinDimethyl sulfoxide (DMSO)Foetal bovine serum (FBS)PenStrep antibiotics (Penicillin G sodium salt, and Streptomycin sulfate salt)R languagePython languageMaBoSHigh-throughput mutant analysisPROFILEPROFILE_v2Prostate Boolean model
Genes (42): AKT1, PIK3C2B, HIF1A, HSPA1B, PIK3R2, MYC, PIK3C2G, CYBB, NOX3, PIK3R5, CDKN2A, PIK3R6, MAP2K1, EGFR, TERT, CFLAR, PIK3CB, PIK3C2A, SPOP, PIK3CA, HSPB1, AR, NOX1, CASP8, PIK3R3, MAPK3, AKT2, AKT3, PIK3R1, HSP90AB1, MAP2K2, PIK3CG, MAPK1, SLC2A1, PIK3R4, HSP90B1, HSPA1A, NOX4, HSP90AA1, MAX, PIK3CD, PIK3C3
